Source: Rummagene, which extracts columns of genes from supplementary tables. Genes are given as human symbols even where the study used another organism, and not in the table's order.

Genes (17): ALDH2, CLU, COX7A2, CST3, CTSD, DNAJC5, FREM2, HAPLN2, NDUFA5, NDUFA8, NDUFA9, PPT1, PSAP, SEPTIN5, SLC1A3, SLC25A12, SV2A
Column: v1.xml-Table_1-GeneName

Genes (28): AQP4, CAMK1D, CAP2, CASKIN1, CD99L2, CDK5, COL1A2, CPLX2, DCLK1, DGLUCY, DNAJC5, DNM1L, DPYSL4, GJA1, GPRIN1, KCNIP4, MAP1A, MAP2, NSF, PFN2, PIN1, PPT1, PRKAR2B, PSAP, PTGES3, RFTN2, SYNPO, TUBB4B
Column: v1.xml-Table_2-GeneName

Paper: PMC4791186
